Paper: PMC8059806 (part 1 of 52)
Gene lists read by software from the paper's tables and supplementary files (Rummagene). Names were converted to human gene symbols, whatever the organism studied; row order is not kept.

Column: pone.0249406.s001.xlsx-15a-Unnamed_2
Caption: SNP. Common targets, predicted by softwares, are described in Fig 2 and in supplementary **S1 File**  List of target genes predicted for reference and altered miRNAs.(XLSX)  Click here for additional data file
Genes (2215): ABAT, ABCA10, ABCB8, ABCF2, ABHD14B, ABITRAM, ABLIM2, ABLIM3, ABR, ABTB1, ACBD3, ACER1, ACER3, ACSF2, ACSS2, ACTB, ACTC1, ACTR2, ACVR1, ACVR2A, ADAM19, ADAMTSL4, ADCK1, ADCY4, ADCY6, ADCY7, ADCYAP1, ADD3, ADGRD1, ADH6, ADIPOQ, ADORA1, ADPGK, ADRA1A, ADRB3, AEBP1, AEBP2, AFDN, AFF1, AFG1L, AFG3L2, AGK, AGPAT4, AGPAT5, AGTRAP, AHCTF1, AHCYL1, AHCYL2, AIF1, AIP, AK3, AK4, AK9, AKAP6, AKIRIN1, AKIRIN2, AKR1B10, AKR1C4, ALB, ALDH18A1, ALDH1A1, ALDH3A2, ALDH3B1, ALDH4A1, ALDH7A1, ALDOC, ALG11, ALKBH2, ALOX12, ALPL, ALS2, AMPD2, ANGEL1, ANGPTL7, ANKIB1, ANKRD1, ANKRD17, ANKRD40, ANKRD46, ANKRD54, ANKRD6, ANKRD65, ANKS6, ANKZF1, ANO1, ANPEP, ANTXR2, ANXA11, ANXA8, ANXA9, AOAH, AOC3, AP1B1, AP1G1, AP3D1, AP3M2, AP5M1, APBB2, APEX2, APLF, APLNR, APOBR, APOLD1, APP, APRT, AQP1, AQP3, AQP4, AQP5, AQP8, AQR, ARFGAP2, ARFGAP3, ARFRP1, ARHGAP1, ARHGAP10, ARHGAP17, ARHGAP30, ARHGAP4, ARHGDIA, ARHGDIG, ARL4A, ARL6, ARMC1, ARMC3, ARMC6, ARPC1B, ARPC4, ARPP19, ARPP21, ARRDC2, ARSB, ASB15, ASB16, ASB3, ASB5, ASB6, ASF1B, ASGR1, ASPH, ASPHD2, ATF1, ATF6B, ATG101, ATG13, ATG14, ATL1, ATN1, ATOSB, ATP13A4, ATP1B2, ATP1B4, ATP2A2, ATP6AP1, ATP6V0A1, ATP6V1A, ATP6V1B2, ATP6V1C1, ATP6V1E1, ATXN10, ATXN2, ATXN2L, ATXN7L3B, B3GNT3, B3GNT5, B4GALNT3, B4GALT3, B4GALT6, B4GALT7, B9D2, BACE2, BAG1, BAG4, BAHCC1, BAIAP2, BATF3, BAZ2A, BBOX1, BBS4, BCAN, BCAP31, BCAT1, BCCIP, BCDIN3D, BCL2L1, BCL7B, BET1L, BEX2, BEX3, BGN, BHLHE40, BIRC5, BLOC1S6, BNIP1, BNIP3L, BOD1, BOD1L1, BOLL, BRD3, BRMS1L, BSDC1, BTBD10, BTBD19, BUD23, C17orf75, C1QL3, C1QTNF1, C2CD5, C3AR1, C6orf89, C7, C9, CA1, CA3, CA4, CA5B, CA7, CAB39, CACNG1, CADM3, CADM4, CALB1, CALB2, CALCOCO1, CALCOCO2, CALHM4, CALU, CAMK1G, CAMK2A, CAMK2D, CAMKV, CAMLG, CAMSAP1, CAMSAP2, CAMTA2, CANX, CAP1, CAPN11, CAPN13, CAPN5, CAPN6, CAPRIN1, CARNS1, CASC3, CASKIN2, CASP2, CASP8, CASP9, CASQ2, CASR, CASTOR1, CAVIN1, CAVIN2, CBLB, CBR4, CBX6, CCDC126, CCDC146, CCDC150, CCDC3, CCDC32, CCDC50, CCDC69, CCDC90B, CCDC91, CCDC92, CCL25, CCL4, CCL5, CCN2, CCNB1IP1, CCNC, CCND3, CCNG2, CCNI, CCNL2, CCNT2, CCNY, CCR4, CCR9, CCT3, CD14, CD151, CD1A, CD2, CD27, CD300LG, CD302, CD320, CD38, CD44, CD46, CD47, CD59, CD72, CD93, CD99L2, CDC123, CDC25B, CDC40, CDC42BPG, CDC50A, CDC7, CDC73, CDCA7, CDCA7L, CDCA8, CDH11, CDH15, CDK18, CDK2AP2, CDK5RAP3, CDK6, CDK7, CDK9, CDKL1, CDKN1A, CDKN1B, CDKN2AIP, CDKN2B, CDS2, CDYL, CEACAM1, CEACAM19, CELF1, CELF6, CEMIP2, CENPA, CENPI, CENPL, CENPN, CENPQ, CEP20, CEP350, CEP97, CERS3, CES4A, CETN1, CFAP97, CGGBP1, CGN, CGRRF1, CHAC1, CHAF1B, CHCHD1, CHCHD3, CHD2, CHD4, CHIC2, CHMP4B, CHMP6, CHN1, CHORDC1, CHRNA1, CHRNB1, CHST1, CHST12, CHST14, CHST2, CHTF8, CIAO3, CIDEC, CIMAP1A, CIPC, CIRBP, CISH, CLCN2, CLDN12, CLDN16, CLDN19, CLDN2, CLDN6, CLEC1A, CLHC1, CLIC2, CLIC3, CLIP1, CLNK, CLSTN3, CLTC, CMC1, CMPK2, CMTM4, CMTM5, CMTM6, CNEP1R1, CNIH1, CNNM4, CNOT2, CNOT6, CNOT6L, CNOT7, CNOT9, CNTN4, COBL, COL17A1, COL25A1, COL6A6, COL8A1, COLEC11, COMMD9, COPS7B, COQ10A, CORO1C, CORO2A, CORO7, COTL1, COX10, COX15, COX19, COX7A2L, CPB1, CPEB3, CPEB4, CPLX2, CPNE7, CPNE9, CPOX, CPS1, CPSF2, CPSF6, CPT1B, CPTP, CPXM2, CRADD, CRCT1, CREB1, CREB3L2, CREBL2, CREBZF, CREG1, CRHBP, CRIP3, CRISP3, CRISPLD2, CRK, CSDE1, CSE1L, CSGALNACT1, CSH2, CSNK1D, CSNK1G3, CSPG5, CSRNP3, CSRP1, CSTF1, CSTF2, CTNS, CTPS1, CTSB, CUBN, CX3CR1, CXCL12, CXCL6, CXCL8, CXCR6, CYB561, CYCS, CYP19A1, CYP27B1, CYP4A11, CYREN, CYTH4, DAB2, DAD1, DAGLB, DAP, DAPK3, DAZAP2, DAZL, DCAF12, DCAF15, DCK, DCLK3, DCP1A, DCPS, DCTD, DCTN1, DCTN2, DCXR, DDAH1, DDB2, DDIT4, DDT, DDX21, DDX24, DDX49, DDX6, DEDD2, DEFB1, DENND5A, DGAT2, DGKB, DGUOK, DHCR7, DHRS11, DHRS9, DHX15, DIABLO, DIAPH2, DIAPH3, DIP2B, DIXDC1, DKC1, DLC1, DLG5, DMTF1, DNAAF11, DNAI3, DNAJB1, DNAJB14, DNAJC14, DNAJC16, DNAJC18, DNAJC22, DNAJC27, DNAJC6, DNALI1, DNM1L, DNM2, DNMBP, DNTT, DOC2A, DOCK6, DOCK9, DOHH, DOK2, DOK4, DOLPP1, DPF2, DPH3, DPH6, DPM2, DPP6, DPP8, DPYD, DPYS, DPYSL2, DR1, DRC9, DRG2, DRGX, DSC1, DSG1, DSG2, DSP, DSTN, DSTYK, DTNA, DTX1, DUSP10, DUSP12, DUSP18, DUSP22, DUSP3, E2F6, EAPP, EBNA1BP2, ECHS1, EDF1, EDRF1, EEF1AKMT3, EFHD2, EGLN2, EGR4, EHD2, EHHADH, EHMT1, EIF2AK1, EIF3B, EIF4A2, EIF4EBP2, EIF4H, EIF5, EIF5B, EIF6, ELF3, ELL3, ELMO1, ELMOD2, ELOA, ELOVL1, ELP3, EMD, EMID1, ENC1, ENDOD1, ENDOV, ENPP2, ENPP4, ENSA, ENTPD1, ENTR1, ENTREP1, EPHB1, EPHX3, EPPIN, ERAP1, ERAP2, ERCC6L2, ERG, ERGIC2, ERI3, ERLIN2, ERO1B, ESD, ESRP2, ETHE1, ETS2, ETV1, ETV5, EXTL1, EXTL2, EZH1, F11R, F13A1, F2RL2, F8, F9, FAABTP, FADS3, FAF2, FAHD2A, FAM117B, FAM120B, FAM131A, FAM135B, FAM13A, FAM151B, FAM168B, FAM181B, FAM32A, FAM53C, FAM81B, FAM89A, FAS, FBF1, FBH1, FBLIM1, FBLN5, FBN1, FBXL14, FBXO25, FBXO28, FBXO3, FBXO30, FBXO36, FBXO7, FBXO9, FBXW4, FCER1A, FCGR3A, FDFT1, FEM1A, FEM1C, FERMT1, FEZ1, FEZF2, FGB, FGD1, FGD3, FGD5, FGF13, FGF2, FHL2, FHOD3, FIBIN, FILIP1, FITM2, FIZ1, FKBP14, FKRP, FLCN, FLNB, FLVCR2, FMO2, FMO5, FMOD, FN1, FN3KRP, FOLH1, FOSB, FOSL2, FOXP1, FSTL1, FTO, FTSJ1, FXR1, FXYD3, FZD1, G0S2, G2E3, GABBR1, GABRP, GADL1, GALNT16, GALNT17, GALNT6, GALT, GANAB, GARIN1A, GAS2, GATA2, GATB, GATD3, GCA, GCG, GCK, GCLM, GDAP1, GDI2, GFER, GFI1, GGA1, GHRHR, GIGYF2, GIMAP4, GIN1, GJA5, GJB2, GJB3, GJC3, GLB1L3, GLCE, GLMN, GLRX, GLS2, GLUL, GNA15, GNAI3, GNAO1, GNB1, GNB3, GNB5, GNG4, GNG7, GNL3L, GNPDA1, GNRHR, GNS, GOLGA1, GOLGA7B, GOLIM4, GOLM2, GOLPH3L, GOLT1B, GOSR2, GOT1, GPAM, GPANK1, GPATCH3, GPBP1, GPC1, GPD2, GPM6B, GPN3, GPR137, GPR17, GPR6, GPR68, GPRASP2, GPRC5C, GPX5, GRK1, GSAP, GSTM1, GSTM2, GSTT4, GTF2F2, GTF2H3, GTF3C1, GUCA1B, GUCY2C, GUCY2D, GUCY2F, GULP1, GUSB, GYS1, GYS2, H1-0, H1-3, H1-4, H2AC6, H2BC21, H3-3A, H3-5, HABP2, HAO1, HAPLN1, HARBI1, HARS2, HAT1, HAUS4, HAUS5, HBE1, HCFC1, HCFC2, HDAC1, HDAC7, HDC, HDGFL1, HEATR3, HEXIM2, HEY2, HEYL, HGS, HHEX, HIF3A, HKDC1, HMG20A, HMGB1, HMGB2, HMOX2, HNF1B, HNF4G, HNRNPK, HNRNPUL1, HOMER2, HPCAL4, HPX, HROB, HSD17B13, HSD17B3, HSDL1, HSPA4, HSPB8, HSPH1, HTR2A, HTR5A, HTT, IARS1, ID1, IFI44L, IFIT3, IFNAR1, IFT38, IFT57, IGF2, IGF2BP3, IGF2R, IGFBPL1, IGLL1, IKBKB, IKZF2, IKZF5, IL10, IL1A, IL1B, IL1RN, IL20RB, IL2RG, IL6R, ILDR1, ILDR2, IMPACT, IMPDH1, ING2, INPP5D, INPP5K, INVS, IPMK, IRAG1, IRAK1, IRX2, ISG20L2, IST1, ITCH, ITFG1, ITGA10, ITGA3, ITGA4, ITGAE, ITK, ITLN2, ITPKA, ITPRID2, ITPRIP, IVD, JAM2, JAM3, JARID2, JOSD1, JPH1, JUN, JUP, KANK3, KANSL2, KAT7, KBTBD2, KCNA4, KCNB1, KCNC4, KCNE4, KCNJ10, KCNJ11, KCNJ2, KCNK1, KCNMB4, KCTD10, KCTD11, KCTD15, KCTD17, KCTD20, KCTD5, KCTD7, KDM3A, KDM5C, KDR, KHDRBS1, KHNYN, KIAA0319L, KIAA1143, KIF18B, KIF24, KIF3B, KIF3C, KIF5B, KIRREL3, KIT, KLC2, KLF11, KLF5, KLHL18, KLHL21, KLHL27, KLHL33, KLHL40, KPNA1, KPNA2, KRR1, KRT1, KRT34, KRT35, KRT4, KRT72, KRT73, KRT74, KRT78, KRT79, KRT85, KRT86, KRTAP11-1, KRTAP4-7, KYAT3, L1CAM, LALBA, LAMA5, LAMP1, LAMP2, LAMP5, LANCL1, LAPTM5, LARP1, LARS2, LASP1, LAT, LAT2, LBH, LBX1, LCK, LCTL, LEF1, LENG8, LEP, LEPROT, LETMD1, LHFPL2, LHFPL4, LHX2, LHX3, LHX8, LHX9, LIAS, LIMA1, LIMS2, LIN52, LIPA, LITAF, LIX1L, LMAN2, LMNB2, LMO3, LMOD1, LONRF3, LOX, LOXL2, LPCAT2, LRATD2, LRG1, LRIF1, LRP10, LRP2BP, LRRC10, LRRC10B, LRRC18, LRRC20, LRRC3, LRRC49, LRRC71, LRRC73, LRRC8C, LRRFIP1, LSM12, LSM4, LSP1, LSS, LTBP2, LTBP3, LUC7L2, LYG2, LYPD1, LYPLA1, LYSET, LYZL6, LZTS3, M6PR, MAB21L4, MACO1, MAGED4B, MAGIX, MAL, MAL2, MAN2A1, MAN2A2, MANBAL, MAP2K4, MAP3K15, MAP3K3, MAP3K6, MAP6, MAP7D1, MAPK1, MAPK10, MAPK12, MAPK14, MARCHF2, MARCHF8, MARVELD1, MASP1, MAT1A, MAT2A, MATR3, MB, MBOAT7, MBP, MC2R, MCC, MCEE, MCHR1, MCL1, MCM7, MDH1, MED1, MED12, MED19, MED22, MED27, MEF2A, MEGF10, MEIS2, MEIS3, MEOX1, MEOX2, MESD, MEST, MET, METAP1, MFAP3, MFAP4, MFAP5, MFNG, MFSD1, MFSD6, MFSD8, MGARP, MGRN1, MGST2, MICALL1, MICU1, MID1, MID1IP1, MIEF1, MIGA2, MINDY4, MIP, MKRN1, MKX, MLLT11, MLX, MMP20, MMS19, MOB2, MOB3A, MOB3B, MOB4, MOBP, MOCS2, MORN3, MOSPD1, MPND, MPP1, MPP7, MPPED2, MPZL1, MPZL3, MRAS, MRGPRF, MRPL38, MRPL45, MRPL53, MRPL54, MRPS21, MRTFB, MRTO4, MS4A7, MSANTD4, MSH3, MSL1, MSMB, MSMO1, MSR1, MSS51, MSX2, MTDH, MTERF2, MTF1, MTMR11, MTMR2, MTMR3, MTMR4, MTPN, MTSS1, MTTP, MXD1, MXI1, MYADM, MYADML2, MYBPH, MYH14, MYL6, MYL9, MYMK, MYNN, MYO1A, MYO1C, MYO1D, MYO7A, MYOC, MYOM1, NAA15, NAA50, NAB2, NACA, NAGPA, NAIF1, NAP1L5, NAPG, NAT1, NBEAL1, NCALD, NCAN, NCAPD3, NCBP1, NCEH1, NCK1, NCMAP, NCOA7, NDE1, NDP, NDRG3, NDST3, NDUFA7, NECAB3, NECAP1, NECTIN4, NEDD4, NEK6, NEMP1, NEU1, NEU3, NFAM1, NFATC3, NFE2L1, NFKBID, NGFR, NHERF4, NICN1, NID1, NIF3L1, NIN, NINJ2, NIP7, NIPSNAP1, NIT1, NKAPL, NKG7, NKIRAS2, NKX2-1, NKX2-2, NKX2-3, NLE1, NLGN3, NLK, NLRX1, NMI, NOAZFP, NOB1, NOC2L, NOD2, NOL12, NOL4, NOL6, NOP10, NPEPL1, NPEPPS, NPHP1, NPLOC4, NPPA, NR2C2, NR2F1, NR2F2, NR2F6, NRAS, NRBP2, NRGN, NRIP3, NSG2, NTRK2, NUCKS1, NUDCD1, NUDT13, NUDT2, NUDT4, NUDT9, NUP133, NUP210L, NUP35, NUSAP1, NWD1, NXF3, NXN, NXT1, OAS2, OASL, OAZ2, OCA2, OGDHL, OGFOD1, OGFOD2, OOEP, OPA3, OPALIN, OPCML, OPN1LW, OR12D2, ORAI3, ORC6, ORMDL1, ORMDL3, OS9, OSBP2, OSBPL11, OSBPL1A, OSMR, OSTN, OTUB2, OTUD5, OVOL1, OXSR1, P2RY6, P4HA3, PACC1, PACSIN1, PAFAH2, PAGE4, PAIP2, PAK6, PALM2AKAP2, PAM, PAMR1, PAOX, PAPSS1, PAQR3, PAQR4, PAQR8, PARD6G, PARN, PARP12, PARP16, PAXBP1, PCBP4, PCDH1, PCDH18, PCDHGC3, PCGF5, PCIF1, PCLAF, PCMTD1, PCMTD2, PCNA, PCNP, PCNT, PCSK1, PCSK7, PCYT1A, PDE10A, PDE1A, PDE2A, PDE4B, PDE4DIP, PDGFA, PDGFB, PDGFRB, PDHA1, PDIK1L, PDK2, PDK4, PDLIM5, PDLIM7, PDRG1, PDS5A, PDSS2, PDXDC1, PDXP, PDZD8, PEF1, PEG10, PERP, PEX13, PEX2, PEX6, PFDN5, PFKFB3, PFKL, PFKM, PFN1, PFN2, PGAP2, PGM2, PGM5, PGPEP1, PGS1, PHACTR1, PHACTR4, PHC2, PHYHD1, PHYHIP, PI4K2A, PI4K2B, PIAS3, PIGL, PIGR, PIGS, PIH1D1, PIK3R2, PILRA, PIM2, PIM3, PIP4P1, PIR, PISD, PITPNB, PITX3, PKD2, PKIB, PKM, PKP3, PLA2G12A, PLA2G15, PLA2G2A, PLA2G2F, PLA2G4D, PLA2G4E, PLA2G4F, PLAAT1, PLAAT5, PLAT, PLCD4, PLCL2, PLD3, PLEKHA1, PLEKHB2, PLEKHG3, PLEKHO2, PLIN5, PLPP7, PLSCR4, PLXDC1, PLXDC2, PLXNB3, PM20D1, PMP2, PMP22, PMPCA, PNKD, PNMA2, PNMA8A, PNP, PNPLA1, POFUT1, POFUT3, POGK, POGLUT3, POGZ, POLA2, POLD3, POLDIP3, POLE3, POLR1A, POLR1D, POLR2E, POLR3A, POLR3E, POLR3GL, POMGNT2, POU2AF1, PPARA, PPARGC1A, PPARGC1B, PPFIBP1, PPIE, PPIL1, PPIL2, PPIL4, PPM1K, PPP1R10, PPP1R11, PPP1R12C, PPP1R14C, PPP1R16B, PPP1R18, PPP1R1B, PPP1R3F, PPT1, PRCC, PRDX6, PRELID1, PRELP, PREX2, PRIM2, PRKAA1, PRKACB, PRKAG3, PRKAR1A, PRKCZ, PRKN, PRMT2IP, PRMT3, PRNP, PROCA1, PRORP, PRP4K, PRPS1, PRRC2B, PRRG4, PRRT1, PRSS35, PRSS8, PRUNE2, PSAP, PSAPL1, PSEN1, PSMC4, PSORS1C2, PSTPIP2, PTAFR, PTBP1, PTCD2, PTER, PTGER4, PTGR1, PTGS2, PTMS, PTOV1, PTP4A2, PTPA, PTPN5, PTPN7, PTPN9, PTPRA, PTPRCAP, PTPRK, PTPRR, PTTG1IP, PUM1, PXMP4, PYGB, PYGO2, QPCTL, QRICH1, QSOX1, RAB10, RAB15, RAB22A, RAB29, RAB30, RAB32, RAB35, RAB37, RAB3GAP1, RAB3GAP2, RAB40C, RAB8B, RABEP1, RABGAP1L, RABL2B, RAD17, RAD21, RAD51, RAD51AP1, RAD9A, RALBP1, RANBP10, RANBP3, RANGAP1, RANGRF, RAP1B, RAP1GAP, RAP2A, RAP2C, RAPGEF2, RASD2, RASEF, RASGRP1, RASGRP4, RASSF5, RBBP4, RBBP5, RBFOX3, RBL1, RBM19, RBM22, RBM23, RBM7, RBP5, RCAN2, RCL1, RCSD1, RECQL, REEP1, REEP2, RELCH, RER1, RERG, RETSAT, REXO1, REXO2, RFC2, RFC5, RFX1, RFX2, RGL2, RGN, RGS18, RGS2, RGS5, RGS7BP, RHAG, RHBDD2, RHOF, RHOJ, RHOU, RHPN2, RILPL2, RING1, RIOK3, RIPK3, RIT1, RLBP1, RMI2, RNASE1, RNASET2, RND1, RND3, RNF114, RNF14, RNF144B, RNF175, RNF183, RNF185, RNF220, RNF43, RNF7, RNFT1, RNPEP, ROBO4, RPA1, RPAP1, RPH3A, RPH3AL, RPL15, RPN1, RPP14, RPRD1A, RPUSD1, RRM2, RRP8, RSL1D1, RSPO1, RSPO3, RTN1, RUMY1, RUNDC3A, RUNX1T1, RUSC1, RUSC2, RXRB, S100A1, S100A16, S1PR2, SAA4, SACM1L, SALL2, SAMD4B, SAPCD1, SARAF, SARM1, SART1, SAT2, SATB1, SBNO2, SCAMP1, SCAP, SCARB1, SCARB2, SCCPDH, SCG5, SCHIP1, SCN1B, SCN2A, SCN2B, SCN4B, SCO1, SCUBE2, SDAD1, SDC1, SDCBP, SDHAF2, SEC24A, SELENON, SEMA4A, SEMA4D, SEMA4F, SEMA6D, SEMA7A, SEPTIN3, SEPTIN4, SEPTIN7, SERBP1, SERINC3, SERPINA12, SERPINA5, SERPINB6, SERPINB9, SERPINE1, SERPINF2, SERTAD4, SF3B1, SFRP1, SFRP5, SFXN2, SGCB, SGK1, SGO1, SGSM1, SH2D3C, SH3BGRL, SH3GLB2, SH3RF3, SHC1, SHC2, SHISA5, SHLD2, SHMT1, SHMT2, SHTN1, SIDT2, SIGMAR1, SINHCAF, SIPA1L2, SIRAL2, SIRPD, SIRT1, SIX1, SIX3, SKA3, SKAP2, SLA, SLA2, SLAMF9, SLC12A5, SLC13A3, SLC13A4, SLC14A1, SLC16A4, SLC17A6, SLC17A7, SLC1A4, SLC20A1, SLC20A2, SLC22A23, SLC22A7, SLC25A20, SLC25A24, SLC25A25, SLC25A29, SLC25A30, SLC25A38, SLC25A44, SLC25A48, SLC25A51, SLC27A1, SLC28A1, SLC28A2, SLC2A3, SLC2A5, SLC30A4, SLC33A2, SLC35E3, SLC38A12, SLC38A7, SLC39A1, SLC39A14, SLC39A7, SLC43A2, SLC43A3, SLC44A2, SLC46A1, SLC46A3, SLC48A1, SLC4A1, SLC4A11, SLC51B, SLC5A6, SLC6A15, SLC6A2, SLC6A7, SLC75A1, SLC7A14, SLC7A6, SLC7A7, SLC7A8, SLC9A1, SLC9A9, SLMAP, SMAD2, SMAD5, SMAD9, SMAGP, SMARCA2, SMARCE1, SMG7, SMIM1, SMO, SMOX, SMPD4, SMPDL3A, SMYD1, SNAP23, SNAP47, SNAPC1, SNAPC5, SNAPIN, SNCAIP, SNTB1, SNW1, SNX10, SNX11, SNX12, SNX17, SNX24, SNX3, SNX4, SOBP, SOCS5, SORBS2, SORL1, SOSTDC1, SP1, SP140L, SPAG11B, SPARC, SPATA2, SPIN1, SPINK4, SPN, SPOCK2, SPRR3, SPSB2, SPSB4, SPTB, SPTSSA, SQLE, SQOR, SRA1, SRD5A1, SREK1, SRFBP1, SRP14, SRP19, SRPRB, SRSF1, SRSF6, SSB, SSBP3, SSNA1, SSR4, SSU72, ST13, ST3GAL1, ST3GAL6, ST6GAL2, ST6GALNAC2, ST6GALNAC6, ST7, STAR, STARD13, STARD7, STARD9, STAT2, STAT3, STAT5B, STC1, STIM1, STIMATE, STK26, STK32A, STK38L, STK39, STMN1, STMN2, STMN3, STMP1, STOM, STON1, STRADA, STRADB, STRAP, STRIP1, STX17, STX1A, STX6, STXBP6, SUCLG1, SULT1C4, SUMO3, SUPT16H, SUPT4H1, SUPT6H, SUPT7L, SUSD1, SUSD4, SUV39H1, SV2B, SVIL, SVOP, SWAP70, SWT1, SYBU, SYCE2, SYNDIG1, SYNDIG1L, SYNGR2, SYPL1, SYT11, SYT7, SYTL2, TAC1, TACC1, TACR2, TAF1C, TAF4B, TAF9B, TAGLN2, TAMALIN, TAP1, TAPBPL, TAX1BP3, TBC1D1, TBC1D13, TBC1D14, TBC1D16, TBC1D17, TBC1D2, TBC1D20, TBC1D9B, TBCA, TBCC, TBCD, TBCEL, TBK1, TBL2, TBX19, TBX21, TBXA2R, TCAF1, TCAF2, TCEA2, TCF12, TCF23, TCF7, TCP11, TCP11L2, TCTA, TCTN2, TDP2, TDRD12, TEAD2, TENT5B, TENT5D, TERF1, TEX101, TEX261, TEX9, TFAP4, TFDP1, TFF3, TGDS, TGFB1I1, TGFB2, TGFBR1, TGFBR2, TGFBRAP1, TGM3, TGM5, THAP10, THAP2, THAP5, THAP6, THBD, THBS1, THEMIS, THNSL2, THOC2, THRA, THY1, TICAM2, TIPE1, TK1, TKFC, TLCD1, TLCD5, TLE5, TLK1, TLNRD1, TLR4, TM2D1, TM4SF4, TM6SF1, TM9SF3, TM9SF4, TMBIM1, TMBIM6, TMCC2, TMED10, TMED3, TMED4, TMEM106A, TMEM106C, TMEM109, TMEM119, TMEM120A, TMEM120B, TMEM125, TMEM129, TMEM131, TMEM141, TMEM143, TMEM158, TMEM161A, TMEM163, TMEM167A, TMEM170A, TMEM171, TMEM176B, TMEM182, TMEM187, TMEM198, TMEM205, TMEM214, TMEM215, TMEM218, TMEM222, TMEM229B, TMEM250, TMEM278, TMEM35A, TMEM42, TMEM44, TMEM50B, TMEM52, TMEM59L, TMEM63A, TMEM68, TMEM87A, TMEM92, TMEM98, TMOD1, TMX2, TMX4, TNFAIP1, TNFAIP8, TNFRSF1B, TNFSF13, TNFSF15, TNFSF18, TNFSF9, TNK1, TNK2, TNN, TNNI3, TNS1, TNS4, TOB2, TOMM20, TOMM34, TOP3A, TOR3A, TOX, TOX4, TPD52L1, TPD52L2, TPI1, TPK1, TPM3, TRA2A, TRAF3IP2, TRAIP, TRANK1, TRAPPC2, TRAPPC6B, TRAT1, TRIB1, TRIB2, TRIB3, TRIM11, TRIM2, TRIM25, TRIM31, TRIM44, TRIM46, TRIM47, TRIM6, TRIP10, TRMT10A, TRMT61A, TSC2, TSEN54, TSGA13, TSLIG3A, TSPAN14, TSPAN4, TSPYL2, TSPYL4, TTC13, TTC19, TTC3, TTC33, TTC9, TTC9C, TTLL11, TTLL12, TTYH2, TUBB, TUBD1, TUBG2, TULP3, TWSG1, TXNDC12, TYW2, U2AF2, UBD, UBE2A, UBE2F, UBE2V1, UBE2Z, UBE3A, UBE3C, UBL4B, UBN1, UBQLN3, UBR2, UBR3, UBR7, UCHL1, UCHL5, UCN3, UGT3A1, ULK2, UNC13B, UPB1, UPP2, UQCRFS1, URB1, URB2, URGCP, UROS, USH2A, USP10, USP12, USP18, USP19, USP22, USP40, USP46, USP5, UTP23, UTP25, VAMP1, VAMP3, VAPB, VASH2, VASP, VAT1, VDAC1, VGLL4, VMAC, VOPP1, VPS25, VPS29, VPS33A, VPS35, VPS36, VPS41, VPS4A, VPS72, VRK3, VSNL1, VSTM2A, VSX1, WASF2, WASF3, WASHC5, WBP1, WBP11, WDFY4, WDR4, WDR43, WDR81, WFIKKN2, WHR1, WIPF3, WNT11, WNT16, WSB1, WSB2, WWTR1, XBP1, XIRP1, XPO7, XRCC3, XYLB, YEATS2, YES1, YIPF3, YIPF6, YIPF7, YJU2B, YPEL1, YPEL3, YRDC, YTHDF1, YWHAB, ZACN, ZAP70, ZBTB21, ZBTB32, ZBTB44, ZC3H10, ZC3H12A, ZC4H2, ZCCHC12, ZCCHC3, ZDHHC14, ZDHHC16, ZDHHC20, ZDHHC5, ZDHHC8, ZDHHC9, ZFAND1, ZFAND3, ZFC3H1, ZFP36L1, ZFTRAF1, ZFYVE27, ZIC2, ZMAT2, ZMAT4, ZMYM6, ZMYND19, ZNF135, ZNF148, ZNF184, ZNF19, ZNF200, ZNF3, ZNF304, ZNF410, ZNF423, ZNF48, ZNF526, ZNF541, ZNF566, ZNF583, ZNF592, ZNF740, ZNF750, ZNF75A, ZNF829, ZNRF1, ZPBP2, ZSCAN2, ZSWIM1, ZSWIM7, ZWINT
